Gene lists read by software from the paper's tables and supplementary files (Rummagene). Names were converted to human gene symbols, whatever the organism studied; row order is not kept.

Genes (25): AGT, APOC4, CDH15, CYP2C19, EPHX1, FUT2, HPS4, IL17RB, KRTAP1-1, LCE5A, LIG4, LPL, MAGEE2, MS4A12, OAS2, OVCH2, POLE2, SMUG1, SPTBN5, TAAR9, TAP2, TLR5, TRPM1, UNC93A, ZNF34
Column: 1479-7364-2-5-274.nxml--Gene
Caption: Our systematic search of the dbSNP database[**1**]  Validated X-SNPs in the human genomeAGTAPOC4CDH15CLCA3CYP2C19DSCR8EPHX1FUT2HPS4IL17RBKRTAP1-1LCE5ALIG4LPLMAGEE2MS4A12OAS2OVCH2POLE2SER-PINB11SMUG1SPTBN5TAP2TAAR9TLR5TRPM1UNC93AZNF34

Paper: PMC3500177
